Paper: PMC10148536
Gene lists read by software from the paper's tables and supplementary files (Rummagene). Names were converted to human gene symbols, whatever the organism studied; row order is not kept.

Column: 13048_2023_Article_1167.nxml--Gene
Caption: Through the LASSO regression analysis, 9 potential prognostic genes were filtered (including FOXO**1**)  The overview for functions of the nine differentially expressed autophagy-related genes (DE-ATGs) with prognosis value in ovarian cancer (OV). [19–28]FOXO1CASP8CTSDGSK3BIL1BFLNCPEN1RNASELSNCA
Genes (8): CASP8 CTSD FLNC FOXO1 GSK3B IL1B RNASEL SNCA
